Paper: PMC3065018
Source: Rummagene, which extracts columns of genes from supplementary tables. Genes are given as human symbols even where the study used another organism, and not in the table's order.

Column: v1.xml-Table_1-Gene_Symbol
Genes (26): ADCY2, ADCY3, ADCY4, ADCY5, APP, CACNA1B, CACNA1H, CAMK2B, CAMK2D, CAMK2G, CDH1, CREB1, FMR1, GABBR1, GABRA4, GABRD, GABRG3, GRIA3, GRIA4, GRIK1, GRIN1, GRM7, KCND2, MAP2, SNCA, STX1B
